Paper: PMC7476856
Source: Rummagene, which extracts columns of genes from supplementary tables. Genes are given as human symbols even where the study used another organism, and not in the table's order.

Column: mmc2.xlsx-Sheet1-Gene
Caption: models were also used to adjust for tumor purity, ploidy, age, sex, and race (**Table S1**)  Table S1. Linear Models to Adjust for Tumor Purity, Ploidy, Age, Sex, and Race, Related to Figure 1
Genes (15): VEGFA, SLC2A1, ADM, MIF, LDHA, CDKN3, TPI1, TUBB6, ALDOA, MRPS17, PGAM1, ACOT7, ENO1, P4HA1, NDRG1
